Paper: PMC7656339
Source: Rummagene, which extracts columns of genes from supplementary tables. Genes are given as human symbols even where the study used another organism, and not in the table's order.

Column: jtd-12-10-5299.nxml--Gene
Caption: with SLE from 9 Genome-wide association studies (GWASs) published between 2008 and 2016 (19,28-35) (**Table S1**)  Information of the SNPs enrolled in MR studyLPPBACH2ATXN1LBHZFP90LYSTCIITAABHD6JAZF1TCF7TNFSF4TNFAIP3ARID5BIKZF1DHCR7IKZF2ITGAMIL10BLKCSKPLD2IFIH1IRF7MHC class IIIIRF8SH2B3BANK1SPATA8RNF114FAM98BEDEM3IRF5
Genes (31): ABHD6, ARID5B, ATXN1, BACH2, BANK1, BLK, CIITA, CSK, DHCR7, EDEM3, IFIH1, IKZF1, IKZF2, IL10, IRF5, IRF7, IRF8, ITGAM, JAZF1, LBH, LPP, LYST, PLD2, RNF114, SH2B3, SPATS1, TCF7, TNFAIP3, TNFSF4, TSLIG3B, ZFP90
